Paper: PMC10029207
Source: Rummagene, which extracts columns of genes from supplementary tables. Genes are given as human symbols even where the study used another organism, and not in the table's order.

Column: 13018_2023_Article_3700.nxml--Gene
Caption: relative expression was calculated by a 2−ΔΔCt method. The primers were shown in Table **1**  List of primers used in this studyCirc_0000479ReverseEPSTI1FKBP5RSG16ELL2MYO6ATP1A2HIF3ANRG2GAPDHU6
Genes (8): ATP1A2, ELL2, EPSTI1, FKBP5, GAPDH, HIF3A, MYO6, NRG2
